Gene lists read by software from the paper's tables and supplementary files (Rummagene). Names were converted to human gene symbols, whatever the organism studied; row order is not kept.

Genes (10): FANCA FANCF FANCE FANCD2 FANCL FANCI FANCC FANCM FANCB FANCG
Column: v1.xml-Table_1-FA_Protein

Paper: PMC3108053
